Paper: PMC10834659
Source: Rummagene, which extracts columns of genes from supplementary tables. Genes are given as human symbols even where the study used another organism, and not in the table's order.

Column: 432_2024_5612_MOESM1_ESM.xlsx-Supplementary_Table_S1-Supplementary_Table_S1_The_primer_sequences_of_β-actin_and_GARGs
Genes (10): APOA5 CHAC1 EMID1 GOSR2 RGS20 RPH3A SGCE TCP1 TMEM167A ZDHHC15

Column: 432_2024_5612_MOESM1_ESM.xlsx-Supplementary_Table_S2-Supplementary_Table_S2_The_details_of_the_prognosis-associated_GARGs; 432_2024_5612_MOESM1_ESM.xlsx-Supplementary_Table_S2-Unnamed_6
Genes (393): A4GALT ABCA12 ACBD3 ACER3 AFTPH AGRN AGTRAP AIMP1 AP1G1 AP1G2 AP3B2 AP3D1 AP3M1 AP4E1 AP4M1 APC APC2 APLP1 APOA5 APOO ARCN1 ARF5 ARFGAP2 ARFGEF1 ARFGEF2 ARFRP1 ARHGAP21 ARL5B ASAH2 ASAP2 ASIC1 ATF6B ATG9A ATG9B ATP1A1 ATP1A3 ATP2C1 ATP2C2 ATP7B ATR AVPR2 AZIN2 B3GALNT1 B3GALT4 B3GALT6 B3GNT2 B3GNT3 B3GNT4 B4GALNT2 B4GALNT4 B4GALT4 B4GALT7 BEND5 BGLAP BGN BICD2 BIRC6 BOK BPNT2 BST2 C1GALT1C1 CALU CAND1 CAPN8 CASD1 CASQ1 CBY1 CCDC186 CCDC88B CD1E CD2 CD247 CD3E CD40LG CD74 CDH1 CEP57 CEP85 CHAC1 CHP1 CHST10 CHST12 CHST14 CHST6 CIB1 CLBA1 CLCN5 CLINT1 CLIP3 CLSPN CLTA CLTB CLTC CLVS1 COG4 COG5 COG6 COG8 COPA COPB2 COPG1 CORO7 CREB3 CREG2 CRELD2 CRYZL2P-SEC16B CST3 CST7 CUL3 CXCL14 CYBA CYP2E1 CYTH2 DAPK2 DLG1 DNM1L DOP1B DPP7 DRD2 DUSP10 EBAG9 EI24 EMC8 EMID1 ERGIC2 ERO1A EXT1 F10 FAM114A1 FAM3C FAM91A1 FES FGD3 FGD4 FGFRL1 FKTN FMOD FUT3 FUT7 G2E3 GABARAPL2 GALNT16 GALNT9 GAS6 GASK1A GBP2 GDI2 GFRA1 GGA1 GIMAP1 GIMAP7 GJA1 GLA GLB1 GLG1 GLYCTK GNAI3 GNPNAT1 GNPTAB GNPTG GOLGA4 GOLT1B GORASP2 GOSR1 GOSR2 GPC1 GPR107 GPSM1 GSAP H1-0 HFE HLA-DPB1 HLA-DQA2 HLA-DQB2 HS2ST1 HS3ST1 HS3ST2 HS6ST3 HYAL2 IFT27 IGF2R IGFBP6 IHH ITM2C KCNE1 KDELR2 KEL KPNA2 KRAS LAT LMAN1 LMTK2 LST1 LYSMD3 LZTR1 MAN2A1 MANEAL MANSC1 MAP2K1 MAP2K2 MAPK8IP3 MARCHF2 MARCHF9 MBTPS2 MCFD2 MMGT1 MOB4 MOSPD1 MPHOSPH9 MR1 MSH6 MUC21 MUC3A MUC4 MUC6 NAA25 NAA60 NAGPA NDRG2 NDST4 NEDD9 NLGN1 NMNAT2 NOSIP NPC1 NSF NSG2 NTSR1 NUCB1 OCRL OSBP OSBPL11 PCSK1 PCSK4 PCSK6 PDCD10 PERP PHETA2 PHEX PHF7 PI4K2B PICALM PICK1 PKN3 PLD4 PLEKHA8 PMF1 PNRC2 POLQ PPP1R15A PRAME PRCD PREPL PRKD2 PROC PRRC1 PSEN2 PSENEN PSKH1 PSMG1 PTGDS PWP1 PYCARD QSOX2 RAB10 RAB11B RAB13 RAB14 RAB18 RAB1A RAB20 RAB21 RAB26 RAB2A RAB34 RAB36 RAB39A RAB3GAP1 RAB6B RAB6C RAB7A RABAC1 RAF1 RFNG RGS20 RNF122 RPH3A RTN1 RTN3 RUBCN SART1 SCARB2 SCOC SCYL2 SDC3 SDCBP2 SDF4 SELENOH SELENOI SELENOM SERINC3 SERPINA1 SGCE SGMS2 SIPA1 SLC10A7 SLC29A3 SLC2A1 SLC30A5 SLC30A6 SLC30A7 SLC33A1 SLC35A2 SLC35E1 SLC38A10 SLC39A13 SLC66A2 SNAP25 SNX1 SOD3 SORT1 SPPL2B SPRING1 ST6GALNAC4 ST6GALNAC6 ST8SIA6 STC2 STEAP2 STIP1 STK26 STX10 STX11 STX4 STX8 SURF4 SYBU SYN1 TAPBP TAPBPL TBC1D14 TBC1D23 TCP1 TENT4A TEX261 TGFB1 TJAP1 TM9SF2 TMED2 TMED5 TMED6 TMEM115 TMEM130 TMEM165 TMEM167A TNKS2 TPST2 TRAPPC1 TRAPPC10 TRAPPC12 TRPM4 TTC3 TVP23A TVP23C UBA5 UBASH3A UBXN2A UBXN2B UGCG USO1 VAMP7 VAPB VCPIP1 VGF VPS13B VPS41 VPS54 WLS WNT1 WNT3A WNT5A WNT7A WWOX YIPF4 YIPF5 YIPF6 YKT6 ZDHHC13 ZDHHC15 ZDHHC23 ZDHHC5 ZDHHC7 ZDHHC8 ZDHHC9
